Paper: PMC9719134
Source: Rummagene, which extracts columns of genes from supplementary tables. Genes are given as human symbols even where the study used another organism, and not in the table's order.

Column: 12864_2022_8988_MOESM2_ESM.xlsx-The_potential_binding_sites-Table_S2_The_potential_binding_sites_of_transcriptional_factors_ESR1_in_MS-ERE_sequence
Caption: the Taihu ERE are both potential binding sites for ESR1 (Additional file 1: Table **S2**)  Additional file 2 : Table S2. The potential binding sites of transcriptional factors ESR1 in MS-ERE sequence
Genes (276): PML, ZNF143, CHD1, RUNX1, NR2F1, DMRT1, ASCL2, REST, NR6A1, LEF1, POU2F3, EPOP, PCGF2, GTF2B, IKZF1, SALL4, BCOR, ZBTB33, CDK8, SMAD1, MECP2, ZNF280D, HDAC2, RFX7, VDR, FOXA1, FOXM1, ETS1, TEF, MAX, POU3F4, TFDP1, SP4, MXI1, AR, MZF1, ZNF263, CBX4, POU5F1, SUZ12, ARID2, FOXP3, E2F8, PRDM14, E2F5, ZBTB7B, MAZ, TCF12, ZNF217, EPAS1, GATA2, SETDB1, TEAD4, PPARGC1A, SP3, SMARCA4, TAF3, EGR1, TRIM63, NFE2, IRF1, RFX2, NKX3-2, ERMAP, ZC3H8, NF1, ESR2, TBL1XR1, MED12, STAT2, TBP, NR2C2, TBX3, WT1, TCF7L2, HDAC6, NR5A1, POU2F1, NOTCH1, RELA, ERG, GATA3, RCOR1, CEBPB, PLAG1, FOXP1, ELK3, HNF4A, LMO2, E2F7, HIC1, ZNF282, ZBTB6, HMGA1, STAT5A, SMAD3, TAL1, RARA, PAX5, NANOG, HOXC13, TFDP2, SPI1, IRF5, USF2, MYB, NFATC4, SF1, KDM1A, ETS2, FOSB, RBPJ, FOSL1, ZBTB3, MED1, KLF5, NR0B1, NFATC1, SP2, ATF5, BRD7, SREBF1, TBX22, HIF1A, FLI1, ZNF75A, STAT1, PAX6, CEBPA, SP1, HAND2, GATA4, PPARG, SP7, ZNF384, GLI1, ISL2, HES2, HAND1, TRIM24, TBR1, RXRG, MAFK, RARB, SOX2, BACH2, HIRA, HES1, MAFF, MEF2A, OTX2, NFIX, NR2E3, NFIA, NRF1, ATF2, CBX3, FOXG1, GATA1, ASCL1, EP300, KMT2A, TOP1, MTA3, PALB2, ZNF691, BCL6, SOX14, POU3F3, UBTF, SIN3A, YY1, E2F6, NFIC, RUNX3, SOX17, TP53, SMARCC1, RB1, SUMO2, SPIB, POLR2A, TAF1, ZNF281, CREB1, NCOR2, EGR4, IRF9, NR4A2, GTF2I, TCF21, BRCA1, NR2F2, EZH2, BHLHE40, STAT4, INSM1, TBX5, RARG, NFYB, NR4A1, ESRRG, BRD4, KDM5B, TRIM28, HCFC1, GRHL2, RBL2, NFIB, TBX15, RFX1, NFATC2, CTBP2, RXRA, MYC, NR3C1, MYEF2, TFAP2A, RAC3, ZBTB17, EOMES, PPARA, RFX5, NRIP1, ESR1, ZKSCAN1, RFX3, E2F3, NR4A3, ETV7, MGA, ZNF148, BMI1, IRF4, RNF2, EWSR1, JUND, PRDM1, ELK1, ZIC2, KLF4, ESRRB, GTF3C2, FOXA2, STAT3, MITF, BTAF1, CDK9, IRF3, HSF2, POU2AF1, IRF8, KLF15, RUNX1T1, EHF, HSF1, ZNF274, CREBBP, VEZF1, CAMTA2, FOXK1, MYRF, ESRRA, POU6F1, NR5A2, SRF, IRF2, ZBTB10, PURA, USF1, CBFB, NFATC3, GLYR1, E2F1, MEF2C, E2F4
